Source: Rummagene, which extracts columns of genes from supplementary tables. Genes are given as human symbols even where the study used another organism, and not in the table's order.

Genes (733): MAGEA8 BUD23 NFIC CDC14A RHOBTB1 NOTCH4 FSCN2 CFH RGS2 FKBP4 NOP16 SLC39A8 NLRP3 MBOAT7 PAX2 DDN SRPX2 IFI35 IFT54 MALT1 SCO2 PHLDA1 CLCN2 TMBIM6 MPO APEX1 QSOX1 CXCL2 SFPQ BNIP3 PDGFRA PRPF4 MAX CD163 PRODH CASK SNRPC CLIC2 IGFBP3 OVOL3 ALDH4A1 BAZ2A HTR7 CCL8 EFNA5 SUPT6H AGPAT1 ZIC3 ZNF3 CD44 CGGBP1 ZSWIM8 ZNF510 FUBP1 BUB1 CHGB AMOT SLC11A1 GFRA2 PHTF2 RNASE1 TTLL1 ADGRE2 EML1 RGS16 CAV2 ITGAV RPP40 BCL10 CFLAR OSGEP PSEN1 TK1 ASXL3 PPP2R3A H2BC11 GLMN GNS MT1G GIMAP5 NID2 ALOX5AP SRC LYN ACHE MPZL1 HMX1 SLC8A1 VAPB CD69 ATP2B4 TCF7L2 IL6 PCGF1 SDC2 RUNX1 ESRRG GBX1 NDEL1 LAIR1 TGFBI RPA3 SATB1 PHLDA2 IFNA21 GNAZ CH25H CCND1 MEGF9 F2R ARHGAP29 INTS9 ENTPD5 PAPSS2 PSG3 VEGFA CCN1 ZNF133 DENND2B NCAN POU2AF1 KCNJ15 DFFA ARID1A LAIR2 TGFA P2RY6 FSTL3 GBP1 WT1 GH2 PTPRJ IL10RA LMAN1 RAPSN CLN5 ETS2 GCGR GABPB1 MGAM CLTCL1 SLC31A2 TLR2 HK2 RBM25 HK3 RNASE6 SLC15A1 SCNN1D FCGR3A GPR65 ALOX5 MEP1A CEP43 UGT2B17 TSPYL2 PTPRS HES2 CRX STARD5 ID3 PFDN1 IHH CXCL5 SUOX TRO POLA2 CD80 H2AC17 FABP1 GLB1L2 GK RNASE2 EIF4EBP1 CACNB2 DLX2 PNN NR4A3 SMARCD1 CDS1 FGF4 MMP12 PLSCR1 MAGEA6 SERPINA1 SGCE PDE6A AGER PIM1 AOC2 MYO7A CYLD ERC2 CDC5L GPT CDK16 RAB35 SCG2 BOLA2B TRAM2 PTPN7 DGKG RAB31 RND2 FCGR2A LY6G6C FURIN GEM SLCO2B1 RUVBL1 ARMC6 GPX3 SPIB GAP43 H2BC12 THRB ASMTL KIF5B GLRX3 KLF11 SRGN ZFP36 ZMYND11 ATRN TIMP3 IRS2 TBCD EIF4G3 PTOV1 CXCL12 EMP1 CEACAM1 ALOX15 ELOA CRYAB PLPP3 DRG1 C1S MELTF MAP1B BMP6 GABRB1 ASCL1 GDPD5 NFATC4 NFRKB MMP9 F3 TFEB DLG5 DDX51 DUSP4 CAV1 C4B ITGB3 ARHGEF1 FARS2 ARR3 PRPF6 BRCA2 GCH1 NT5E CALM1 CSF2RA ARL4C PTPN2 SNAPC2 PTH CLK2 SLC16A3 DPYSL3 H2AC16 FGL2 NAIP YIPF2 OTC SIX1 RPE65 PRR5-ARHGAP8 TXNIP ABCB4 PLEC WWTR1 H1-3 CXCL8 VAMP5 SLC5A3 ARF6 SORL1 NMNAT2 CBX2 GPX2 ELK4 SKIL RAD23A CDK14 HNF1B CXCL6 TNFRSF8 ALDH1A2 TCTN3 IGFBP4 RNF126 MAP3K8 PDPN FGFR2 RSAD2 PRKAB2 PRSS3 LAMP3 PRKD3 SERPINB8 MAP1A SPR SOCS1 MLLT11 ABCC3 INHBA CLCNKA SLC1A2 CCL17 MET ZNF549 DKK1 HMMR PTPRO CHN2 ALK EPHA5 EIF4G1 ALG3 DRC3 PAPPA JAK3 BRD4 BID ENO3 S1PR1 PPIH DENND4A IL33 FILIP1L BMPR2 CCN2 ELK1 ROS1 FADS1 TIAM1 PRRC2B PLA2G4A FCMR PFN2 IFRD2 FLNC FOXC1 S100A9 ELAC2 IRF4 NPHP1 MAPT HTR4 GAS6 ADH1A AKR1C1 COX6B1 ZKSCAN5 IGFBP5 RASGRP3 RXRA TIMP1 ATN1 SSBP1 ETV5 RER1 ENPP2 MYB PAK5 CR1 ERCC8 PCNX1 UNC13A PIP PPP2R1B F13A1 GTF2A1 HUWE1 LAMB1 CELA3A CD40LG CAMK2G HMOX1 ACVR2B ARHGAP5 ABCA2 CALR TMPRSS15 HSPG2 NFAT5 MERTK SOD2 NTRK3 DECR1 P2RY14 VPS4B WEE1 TMEM47 ART3 LTB SMAD7 IL12RB1 FOS SRPK2 FLT1 FRAT2 ZNF211 CORO1A TPM2 NPTX1 CCL21 PLOD2 RTN1 HBEGF STK4 MUC5B TRIM3 UBE2D2 RGP1 PPP1R8 VIPR2 EPHX2 H1-2 CDK8 OLFML2B GRB2 E2F4 PTPN1 RHOBTB3 IL1B LECT2 MVK ZNF787 ATOSB CNR1 CHEK2 AGR2 CACNG3 DIRAS3 GRPEL1 CLDN9 PTPRZ1 FCGR2B MYL3 RAE1 MED24 PGAP2 PDK3 S100B CFI SPINK5 SP100 TRAF2 ELAVL4 SBF1 SEPHS1 SCG5 PHF20 TNFSF12 CEBPD MCM3 CCR2 CASP9 IGF1 IL1RAP LRP4 GDI2 KRT20 ANPEP AGFG1 COL13A1 CACNA1G SCRIB CIT CARD10 CYRIA PKMYT1 IRF8 REPS2 ZFR2 FOLR2 CTNNB1 CD14 ITM2B DHFR TLE1 CACNA2D1 LHB ERF NCF4 CFHR2 SLC25A40 DCAF7 COL4A6 MFAP3 SVIL CDH2 GRM1 STK17B LRRC41 PRP4K DXO INPP4A DENND3 ERBB3 CSH2 OAS1 NRTN TP53I11 CCL7 CCL4 SERPINA7 SAMD14 PTGS2 GABRA6 SMO PSKH1 STAB1 DNAJC3 PTX3 EFNB1 RFTN1 S100A8 SIPA1L1 GPR68 TYMP DCX ZNF428 PLS3 CCL1 COL1A2 TRPV6 ERGIC3 VDR AOAH GM2A AKAP10 TMED7 COL2A1 OLR1 RFC5 PTGER3 HOXD9 DNASE1L3 CTSW IDO1 FBLN2 GNA13 WNT5A AAMP CDH11 INSL3 GUCA2A TAB2 THBD RAMP1 ENPP1 DUSP9 FPR3 FN1 FZR1 ACSL4 LPAR1 FUT6 ITGBL1 PIK3R3 MYO1B CSF1R FMNL1 RAG1 TNNI3 KLHDC3 L3MBTL1 DHCR24 SURF2 DUSP5 ABCB8 CNGB1 CCL22 SERPINE1 PPARA PAX3 CLCN3 MRPL28 ZNF24 PDZRN3 UBE2D3 ADTRP ZNF516 MCCC2 IQCJ-SCHIP1 GFAP MIOS KRT15 CAMK1 CDC42 PRDM2 EIF4A3 REL GATA1 RAB33A PRKACA THBS1 ARID5A SSTR3 THBS4 FLT3LG BRCA1 SLA TLR5 VPS72 TGM2 CASR HOXA3 ITPR3 MPDU1 FAT1 SERPINE2 HES1 PTAFR TCOF1 ZCCHC24 IL3RA CCL2 TRIB2 KLF1 CD302 CD247 BRME1 PLAUR H1-0 RRP12 NFIB UGT2B11 THBS2 ZBED4 CRIM1 SH3GL1 COL17A1 CD163L1 IQSEC3 HIF1A IGLL1 PDE4A TAL1 IL1RN WDR73 PTPN22 NOAZFP COMMD4 RFPL1 FBP2 CCL20 PITPNB MECOM TNC ST8SIA4 CREM CITED1 PROCR ACKR5 FKBP1C FMOD EPB41L3 JMJD6 MYBL1 VHL PLTP PDE4B IL7R RBPMS RAB5A ASB4 SRGAP3 TPM1 DAZL SRD5A1 JUNB MMP7 ID1 TFRC ITGA9 DDX3X DSC2 IER3 SFI1 CD4 GNAO1 MYC UPK1A OR2B6 NPHS1 TUSC3 IL11 MYLK PPEF2 CYP4A11 MAOA CRY2 TOX3 ARID5B NR1D2 MTCP1 IL17RA MFGE8 CEMIP RB1 LAS1L ADNP2 TRH RHOB RGR IFNA6 PDK1 TYR SGPL1 CLPS SMAD1 NHERF1 CALD1 DUSP1 RUNX3 ITGB7 BCL2L1 SST
Column: ncomms10717-s5.xlsx-Microglia_Albright-Genes_up-regulated_in_activated_microglia_Albright_et_al_2004
Caption: Supplementary Data 4Tables for all neural cell type marker gene sets tested for enrichment of sex-differential expression

Genes (349): DIAPH3 MSRA MIMS2 VEGFD TACR3 B3GAT1 ACTL6B RAE1 FAT4 NRIP1 NAPG SYNGAP1 CDS1 NOCT ONECUT2 PRKAB2 STIM2 ACTR3 KCNG2 FGF10 KLF16 WASL NSUN7 CELSR2 PLCH2 BAG4 RTL4 SLITRK5 SH3RF1 DTWD1 AGAP3 SPEG EPHA6 AP2B1 CPNE6 NOS1AP ROCK2 PTPRU PLXNA1 CACNG8 NEDD4L MC4R IRAK1BP1 MAST3 RNF150 RUVBL1 FRAS1 SSX2IP RPS6KL1 SERTM1 RGS11 ARHGAP39 FBN2 PLXNC1 ALOX12B POU3F1 C2CD2L WSCD2 RIPOR1 SORL1 TRIO LENEP GPR25 CLCNKA GAL3ST3 RUNX2 ASAP2 MCUB DPF1 SLITRK3 SLC9A4 FAAH GRINA PPP1R14C CHST1 MRTFA RAPGEFL1 GREM1 DCBLD1 ZNF251 LRFN2 PXDN HLA-DMA SEMA6B TANC1 ARK2C MARCHF3 DPYD GPR45 SLIT1 MAP4 RAMAC GALNT16 ZYG11B ZSCAN18 NPDC1 MEGF9 TMEM8B TMEM200A ZNF831 FOXO6 BHLHE22 ADRA2C BRD9 JPH4 ARHGEF9 KRT2 KCNB2 FKBP5 POPDC1 JPH1 SLC4A7 FNDC4 RUNX1T1 SINHCAF PFN2 MAGEE2 DTNBP1 SLC9A2 RAP2B PLPP6 TNR KLK7 MST1R DCAKD LYPD1 PRNP POLE4 KIAA1549 RXRG PKP2 PPP4R4 NDST3 CCDC32 FEM1A SPINK8 AHI1 NAT14 GPR151 DOCK4 ELK1 PSRC1 CCDC112 ADRA1D MICAL2 HAS3 AFF3 LZTS3 CHRM5 NTNG1 YDJC SHANK2 ARF1 GPR39 TTC19 NOS1 NCKAP1 CPT1C SERPINA3 GPR161 ANO5 TMEM150C NAA38 CPSF2 AP3B2 DIO3 LRRC73 MATN2 EFR3A PDE10A NPAS2 ZNF189 HECTD2 ITGBL1 GPR63 CAMTA2 TNFRSF25 TAMALIN EID1 LRRN4 AJM1 SEZ6L KCNA4 ST7 ARSJ SUB1 SOWAHA GALNT3 GNAQ ZNF462 CDK17 NPHP4 SLC16A14 DAPK1 NLGN1 LCT ABHD17C CAMSAP3 HUNK ETV1 LMO1 ABI1 CELF1 MAGEB16 COQ8A PLCZ1 ST8SIA3 AR CCDC177 RASAL1 ARPC2 YPEL1 TRANK1 SLC26A4 ZNF667 MCHR1 RPUSD1 IFNGR2 KRT79 CHRD PIP4K2C PALM3 TMEM74 KLHL22 CHST15 PRICKLE2 PNMA8A SRGAP3 UNC13B DCLK2 PSD3 PCDHB4 INSL5 RETN PTPRS PCDH19 RAB3D ALOXE3 ACTR2 ZFP92 CACNA1E PYGO1 EFCAB6 GSE1 TUB SSTR4 UNC79 KCNQ3 SH3BP5 STXBP5 HS6ST3 WIPF3 DSCAML1 SIPA1L3 ZSWIM5 CASD1 LRRN2 GRID1 TCF20 LMO7 RBM43 USP46 SAMD5 EVC2 ACOT4 GABRA5 KSR1 YWHAZ CCDC85B ASPHD2 NCOA7 OGFOD1 PALS2 ARL15 GPD2 DEPDC7 TENM4 DCN RTF1 THSD7B BCR DLGAP4 DRD5 AMZ1 CDC25B SYT17 KLHL3 EPHB2 KBTBD11 ROGDI PIP5K1A THRB DAGLA TRAIP MEGF11 RAB3IP CCDC88C AP1S1 GALNT17 SPIN1 CDC40 GRIN2A ARHGEF28 CSMD1 RBBP7 WFS1 DUSP4 MTUS2 TBATA OSBPL6 GAREM1 PPFIA2 REM2 AGFG2 ZRANB3 CHD3 GABBR1 IDO2 C1QTNF12 NR4A2 OTUB2 RSPO2 PCK2 PRKAG2 HTR4 SEPTIN9 CRYM BLTP3B ARF5 B4GALNT1 PWWP2B FBN1 CADM2 NBEA LRRC7 MEI4 PIANP XKR4 ZC3H12B C2CD4A NDST4 RBFOX2 CYS1 MATK CTNND2 ADD2 ORAI2 CSTF3 NPR3
Column: ncomms10717-s5.xlsx-CA1_pyrNeurons_Zeisel-Description
Caption: Supplementary Data 4Tables for all neural cell type marker gene sets tested for enrichment of sex-differential expression

Genes (348): HLA-DMA LMO7 WASL ZYG11B EPHA6 KIAA1549 DIO3 ABI1 DCBLD1 PRKAB2 ZFP92 NAA38 B3GAT1 POLE4 SLC9A4 AMZ1 OTUB2 BRD9 MSRA SPIN1 IRAK1BP1 ITGBL1 RUNX2 GREM1 ACTR2 CELSR2 CHD3 KLHL3 YWHAZ RXRG DSCAML1 NLGN1 LRRN2 MRTFA RAMAC EPHB2 PDE10A MAST3 LRRC73 POPDC1 PXDN PFN2 TTC19 RBBP7 PKP2 MIMS2 YPEL1 SSTR3 OSBPL6 SYT17 RAB3IP PLCZ1 FOXO6 KRT2 GRINA HAS3 DOCK4 WSCD2 AGAP3 DPYD PIP5K1A GRIN2A BAG4 MAGEB16 RAP2B ABHD17C MCHR1 MST1R NPBWR1 ARSJ TENM4 CLCNKA NCKAP1 SSX2IP SLITRK3 DLGAP4 YDJC KSR1 ZC3H12B WFS1 NBEA CAMTA2 AP2B1 UNC79 LRFN2 LRRC7 KCNB2 CCDC88C CRYM WIPF3 GABRA5 RPS6KL1 IFNGR2 AHI1 GPD2 SH3BP5 GALNT16 SEMA6B EFCAB6 SIPA1L3 CCDC85B RTL4 RAB3D GAREM1 PCDHB4 SLC16A14 ARK2C NAPG MEGF9 FBN1 NOCT RPUSD1 ZNF251 KLF16 FRAS1 CASD1 CPSF2 LCT PRICKLE2 ARHGEF28 DUSP4 RAPGEFL1 FGF10 JPH4 ARHGEF9 ZSCAN18 DCN LRRN4 PTPRS ZNF462 TACR3 RAE1 RGS11 NPAS2 ADRA1D AGFG2 REM2 CSTF3 ETV1 MAP4 AJM1 TNFRSF25 THSD7B DTNBP1 ROCK2 OGFOD1 HECTD2 SLIT1 TAMALIN PPP1R14C PNMA8A SORL1 KLK7 FBN2 AR MICAL2 CTNND2 BLTP3B NEDD4L DOC2B ZSWIM5 MCUB CSMD1 EFR3A TBATA LMO1 ANO5 MATN2 RUNX1T1 SLC9A2 CDC25B GAL3ST3 ALOX12B ORAI2 PSD3 USP27X UNC13B SERTM1 PPFIA2 DRD5 DAGLA KRT79 GALNT3 NAT14 TCF20 DEPDC7 ARF5 NRIP1 PSRC1 DIAPH3 SERPINA3 PWWP2B SYNGAP1 MATK THRB PTPRU KBTBD11 DAPK1 RTF1 ACTL6B TMEM150C ARF1 SEZ6L PIP4K2C CACNG8 CHST15 ST7 TRANK1 SAMD5 FNDC4 ADD2 HS6ST3 PCDH19 CCDC112 ARPC2 RIPOR1 GPR39 RASAL1 CDS1 RSPO2 NPR3 TMEM200A SINHCAF JPH1 ASPHD2 BHLHE22 POU3F1 PRNP GPR151 CACNA1E NDST4 GPR161 COQ8A MC4R NOS1 PLXNA1 B4GALNT1 RBFOX2 PLPP6 MEGF11 MAGEE2 INSL5 KCNG2 ACTR3 SLITRK5 SHANK2 TCEAL6 USP46 SLC26A4 SLC4A7 TUB BCR ARL15 RUVBL1 STIM2 KCNA4 PPP4R4 NSUN7 TMEM8B TRIO ALOXE3 FAAH NTNG1 KLHL22 SPINK8 TANC1 MTUS2 VEGFD AP1S1 RETN ZNF667 ONECUT2 ZNF831 GPR63 ADRA2C PLCH2 GALNT17 C2CD2L AFF3 HUNK SPEG DCAKD XKR4 LYPD1 CELF1 GPR25 NCOA7 CAMSAP3 DTWD1 ELK1 SRGAP3 PRKAG2 ASAP2 CYS1 TRAIP CCDC32 HTR4 CHRD SSTR4 NPHP4 FKBP5 CHST1 GABBR1 GPR45 ZRANB3 TMEM74 KCNQ3 CHRM5 PLXNC1 PYGO1 PALM3 CADM2 STXBP5 RNF150 EVC2 ARHGAP39 GRID1 NPDC1 ST8SIA3 NDST3 SOWAHA PIANP DPF1 AP3B2 LENEP FAT4 TNR ROGDI SUB1 RBM43 GNAQ PCK2 GSE1 FEM1A EID1 C2CD4A DCLK2 CPT1C NOS1AP CDC40 CPNE6 SH3RF1 IDO2 ZNF189 CDK17 ACOT4 NR4A2 C1QTNF12
Column: ncomms10717-s5.xlsx-CA1_pyrNeurons_Zeisel-CA1_pyramidal_neuron_marker_genes_Zeisel_et_al_2015
Caption: Supplementary Data 4Tables for all neural cell type marker gene sets tested for enrichment of sex-differential expression

Genes (230): TXNRD2 APOA1 ATP6V1D NXPH3 DKKL1 GP1BB CNTNAP5 ATP2A2 ARG2 MEDAG CALML3 ARHGAP20 FST VWA5B2 KLHL1 TMEM215 HS3ST2 PPM1L ARPP21 LARS2 MAPK12 KCNS1 CCKBR CORO2A NUMB FSTL4 MYRIP MGAT4C FNDC9 CPA2 GABBR2 PSMB10 TSPAN11 PACS1 ADCYAP1 SEMA3A CISH GDPD5 PRKACB CABP1 TIAM2 KRT12 OPN3 CATSPERZ IGSF21 FRZB AKAP6 KCNH7 B4GALT2 NMNAT3 KIFC2 GALT STARD10 CACNA1I PRRT3 IGSF9 AGBL4 SLC16A11 RPS6KA3 HTR2A BSN FOXP2 BBLN PCDH7 RXFP2 KCNJ9 KAZALD1 GRM2 PAK5 CHRM4 TMEM132D PI4KA GRM8 ATP5MK RTL1 NECAB3 FAM171A2 FHOD3 NHSL3 PRDM8 SCN4B DOCK3 EXPH5 TBR1 KCNK4 GFRA2 SKAP1 E2F1 ANKRD13D KIAA1549L PDE1B SULT2B1 TMEM132A JOSD1 HTR1F PCP4 PDE8B KCNH4 IL12A OSBP2 SLC24A2 RAP1GAP2 SCUBE1 MAPK11 STAT4 KCNT1 NEGR1 STRBP SRPX2 PAK1 CST6 RRAGD COBL EMX1 QTMAN PDZRN3 SSTR2 TMEM40 DTL MYH3 SEC16B GPR26 OTUD3 RPRM ATP2B2 ATP1A1 NTN5 VOPP1 ARHGAP15 PTPRK KLHDC8A SNORC GSG1L ARPP19 LRRK2 LSM11 MCTP1 PNMA1 POU6F2 STX1A PPARG KCNH1 TMEM178A CCN4 KCNH5 KCNJ11 RASGEF1C SHF SAMD12 GOLGA7B CAMK2N1 NKIRAS1 SDK2 GRIK3 IL1RAPL2 CWH43 RANGAP1 ST3GAL5 COL5A1 ASAP1 SLCO4C1 COL6A1 CPNE9 NKX3-1 HKDC1 CMPK2 TMEM74B CA10 SLIT2 MGST3 OSBPL1A LPCAT4 PFKP CAMKK2 MEF2C HBQ1 TPBG CYP26B1 ADRB1 EPHA8 NME1 ARL4D GPR88 SOX5 TCAP GPR153 WNT10A OVOL2 TTL C2CD4C TLE4 CACNA1A ERC2 FBXL2 RSPO1 DACT2 NEU2 ILDR2 PRRT2 PIP5K1C TRHR KLHL40 CACNB3 ARHGAP32 SEMA5B OPRK1 IL1RAPL1 CUX1 UCHL5 ZNF367 MYL4 DOC2A PRKG2 CDH18 OCM2 ISLR2 TNNC1 NTSR1 PCSK5 ABI3BP TRHDE PLK5 NPNT EVI5 CADM3 R3HDM2 MAT2B CRHR1 KCNT2 FAP
Column: ncomms10717-s5.xlsx-S1_pyrNeurons_Zeisel-Description
Caption: Supplementary Data 4Tables for all neural cell type marker gene sets tested for enrichment of sex-differential expression

Genes (232): LPCAT4 ARPP21 SOX5 OCM2 NECAB3 CORO2A SNORC KCNK4 HTR1F SAMD12 ATP2B2 ATP6V1D ZNF367 PTPRK PIP5K1C OSBP2 KCNH7 ARHGAP15 PDE8B STAT4 SCN4B DTL FBXL2 RTL1 UCHL5 TMEM132A IL1RAPL2 COL6A1 CACNB3 NHSL3 GP1BB MAT2B MAPK11 EVI5 CHRM4 MEF2C ATP2A2 SLCO4C1 ADRB1 RRAGD HBQ1 SCUBE1 NEGR1 STARD10 GOLGA7B NKX3-1 RPS6KA3 ATP5MK ATP1A1 CISH TMEM74B ARHGAP32 COBL MGST3 DKKL1 TMEM178A R3HDM2 SDK2 MAPK12 NUMB NXPH3 LARS2 ASAP1 CACNA1A ANKRD13D PCP4 TSPAN11 GFRA2 PSMB10 AGBL4 FAM171A2 C2CD4C CABP1 RANGAP1 EPHA8 CA10 PRKACB QTMAN PDE1B SEMA3A ABI3BP GDPD5 KCNH4 TXNRD2 NPNT IL1RAPL1 APOA1 ADCYAP1 NMNAT3 KCNJ9 BBLN TMEM132D ISLR2 SHF PCSK5 CUX1 CST6 PPM1L OTUD3 GABBR2 RAP1GAP2 STX1A GRM8 OPN3 HTR2A SEMA5B PPARG KCNT2 MYL4 FOXP2 KCNS1 SKAP1 KCNH5 PRDM8 AKAP6 TPBG CWH43 DACT2 PRRT3 PAK5 MYRIP COL5A1 GRM2 TBR1 RXFP2 IL12A SRPX2 CADM3 CPNE9 CATSPERZ GPR88 KCNT1 B4GALT2 LSM11 OPRK1 SEC16B JOSD1 GSG1L PNMA1 SLC24A2 TIAM2 ERC2 GRIK3 CYP26B1 CCKBR CPA2 CDH18 CAMKK2 FAP CRHR1 EPOP TCAP NTSR1 DOCK3 PLK5 CNTNAP5 MGAT4C NME1 KAZALD1 KLHL1 MCTP1 KIAA1549L OSBPL1A HKDC1 IGSF21 PFKP SSTR2 KCNJ11 KCNH1 TMEM215 PI4KA ARPP19 RSPO1 ST3GAL5 PACS1 FHOD3 KLHL40 ARHGAP20 CMPK2 DOC2A TLE4 IGSF9 MEDAG MYH3 BSN TMEM40 PRKG2 PAK1 HS3ST2 FNDC9 CCN4 SLIT2 CACNA1I GPR153 CAMK2N1 TTL BTBD8 GPR26 RPRM PDZRN3 LRRK2 E2F1 TRHDE TRHR FSTL4 KIFC2 NEU2 RASGEF1C POU6F2 STRBP FRZB VOPP1 EMX1 GALT ARL4D NKIRAS1 TNNC1 SULT2B1 ILDR2 EXPH5 FST ARG2 VWA5B2 OVOL2 KLHDC8A CALML3 PRRT2 NTN5 SLC16A11 WNT10A KRT12 PCDH7
Column: ncomms10717-s5.xlsx-S1_pyrNeurons_Zeisel-S1_pyramidal_neuron_marker_genes_Zeisel_et_al_2015
Caption: Supplementary Data 4Tables for all neural cell type marker gene sets tested for enrichment of sex-differential expression

Genes (313): RPS6KA6 SLC39A6 ANKRD55 ADAMTS17 SCN5A CUL7 KCNMB2 SFRP2 DNAJC6 RNF14 RELN OXR1 PTHLH TOX3 VASH2 KCNC1 MAP7D2 SHISA9 CNR1 AGTPBP1 ARHGAP24 ANKRD34B PWWP3B PPIF UBXN2A EMC9 SARM1 TRMT9B FRMD7 THSD7A SLC5A7 NAP1L5 BCAT1 PODXL2 GRPR STEAP2 HTR3A COL25A1 BEAN1 TRIM67 PNOC NECAB1 EIF4A2 KCTD8 SLC9A6 STK32A LHFPL5 DNAJC27 LRP12 GFPT2 PM20D2 CILP2 LDOC1 HRH2 SLC27A2 HDAC9 CDH7 SLC7A3 TCF4 RBP4 HDGFL3 SLC25A3 DLX2 SOCS5 NGF RUFY3 EPB41L1 MGAT5B HMGB3 SV2A DLEU7 DNAJC12 VSTM2A SNX31 RIMKLB C1QL1 RESP18 USP28 CDS2 CALCA RXFP3 OXTR TMEM132E NRTN SEMA6C GAD2 MAPK9 IGLON5 GRIK2 CRHBP ACHE MME GLDN MRAP2 MYO16 ARMCX2 SH3RF3 PITPNM1 GRIP1 PLXNA3 ADAR POLR2M PRRT4 TOX2 MAGI1 BAIAP2L2 GOT2 CHMP1B ABTB3 POMGNT2 MID2 TMEM65 ALK KCND3 ZNF385B LYPD6 EGLN3 MCF2 MAPK8 TACR1 KCNIP1 NRIP3 CRABP1 EME2 ZBTB16 SPX PDXK SLC35G2 CALB2 PTTG1 NAP1L3 TNFSF13B PANX1 COL26A1 LYSMD4 FAIM2 GPR176 MARCHF9 GNL1 SYNPR BTBD2 HROB SNX16 MICU3 DPYSL5 DLX6 FAM20C RHOV PEBP1 KCNH2 FGF18 RHBDL1 SLC1A6 SST NKRF NALCN HTR5A DLX1 FSTL5 ARRB1 USP13 NXPH1 TCERG1L FAM216A APBA1 SCN9A PPM1H SAMD14 AKAP7 KCNA3 HDAC6 ZNF385A LIMK1 ISOC1 SLC8A3 FLOT1 PPP1R2 TTC39A WIF1 ALG2 OSBPL8 PTGER2 KRT73 SHH DCAF7 PCDHB6 IGSF3 DLAT MAGEE1 SYNDIG1L ELFN1 RACGAP1 RXFP1 ACOT7 PAPPA RPP25 USP29 CNTNAP3 OBSL1 ARNT2 ANK1 GAD1 NPY DNAJC5 NEB BLCAP TNNT1 DPYSL4 ANKRD6 ECE2 KLHL32 CACNG5 WDR6 TRIM62 PAM MYH13 SLC41A3 SLC32A1 GIPC2 PRMT2 EEPD1 NPAS1 B4GALT5 HMGA1 CNTN5 SP8 CIB2 SLC35D3 NECTIN4 LIG1 GNG4 CCNH ZNF618 SHD GRIK1 IMPACT FGF11 PEG3 NUDT10 KCTD6 KLHL29 PTPRO AFAP1 TSPYL4 VSTM5 IGSF10 NECAB2 DIRAS1 SEMA4G KLHDC2 GPR3 CYGB ELOVL4 PPP1R26 PCDHB3 NETO1 MYPOP SAMD10 GNAS PARM1 C11orf52 LANCL3 UBASH3B ARAF COPRS ARMCX4 EVL FOXRED2 TMEM53 FLRT3 DNM3 UBFD1 HEXIM2 ZFP57 PLEKHD1 ARX RTL8B BMP3 TMEM91 PCLO NNMT MAGED2 MAP3K9 PIP5KL1 CAMK2D RXRA ELMO1 HTR2C XKR6 VWC2 MYO3B PURB ITGA3 PLEKHB2 SETD7 HMGCLL1 CLNK GRIA4 RAB3B TTC39B GNL3L ENTPD3 SLC9A7 ELAVL2 BAIAP3 PAFAH1B3 SP9 SLC5A6 CELF6 COL19A1 OPTN CIDEA MINDY2
Column: ncomms10717-s5.xlsx-Interneurons_Zeisel-Description
Caption: Supplementary Data 4Tables for all neural cell type marker gene sets tested for enrichment of sex-differential expression

Genes (315): NAP1L3 PWWP3B SCN9A ALG2 DPYSL4 ELOVL4 ELFN1 NNMT SLC8A3 FLRT3 ABTB3 DNAJC6 FSTL5 SAMD10 HROB MCF2 PEG3 CILP2 GRIK1 UBASH3B RASSF5 TOX3 PCDHB6 DLEU7 DPYSL5 HRH2 MYO16 BAIAP2L2 VASH2 APBA1 MYH13 GAD2 GNL3L ZFP57 ARAF CDH7 MYO3B DLX1 RUFY3 PTHLH AKAP7 NETO1 RPP25 GFPT2 ARHGAP24 PPP1R2 EVL KLHL32 EIF4A2 DYNLL2 STK32A GRIK2 SLC32A1 CLNK LDOC1 HTR5A PAPPA DNAJC5 DIRAS1 SLC7A3 COL26A1 EGLN3 SEMA4G LANCL3 NPAS1 DNAJC12 PRMT2 MME EEPD1 CIDEA NXPH1 RIMKLB USP29 NRIP3 ZNF385A FGF11 GIPC2 LIG1 TOX2 RXRA OXTR USP28 PAM TNFSF13B NPY ARRB1 PNOC MICU3 PLEKHD1 BMP3 CCNH SPX TMEM132E LHFPL5 ARMCX4 SYNDIG1L WIF1 ENTPD3 C1QL1 PLEKHB2 MAGI1 FGF18 HMGCLL1 RTL8B RACGAP1 UBFD1 OBSL1 GPR3 PPM1H OPTN HTR2C ANKRD34B KCNC1 NUDT10 CALB2 IGSF3 EME2 DNAJC27 PTPN20 RBP4 UBXN2A CAMK2D TSPYL4 CNTNAP3 KCNH2 ISOC1 SV2A RXFP3 SARM1 BCAT1 ADAMTS17 AGTPBP1 COPRS ARX BLCAP WDR6 HDAC9 FLOT1 MINDY2 LYSMD4 PIP5KL1 DLX6 THSD7A ALK SP8 LYPD6 TMEM65 CHMP1B XKR6 PARM1 NECAB2 ACHE KLHL29 FAM216A CASTOR2 GOT2 TRIM62 PTTG1 SH3RF3 PM20D2 ELMO1 RELN BAIAP3 RNF14 USP13 STEAP2 SP9 SLC5A7 KCNMB2 C11orf52 SHD PTPRO KCNIP1 NRTN PPIF MAP7D2 BTBD2 CRHBP TTC39B ANK1 SLC35G2 SOCS5 DLX2 PEBP1 RXFP1 SNX31 GNG4 CELF6 PPP1R26 POMGNT2 NEB SNX16 FRMD7 NALCN SFRP2 HDAC6 KLHDC2 ANKRD55 CNTN5 NKRF CALCA PLXNA3 SETD7 SHH IMPACT TRMT9B SEMA6C ZNF618 HEXIM2 FAM20C ARNT2 MRAP2 TACR1 POLR2M CYGB NGF B4GALT5 TMEM91 TMEM53 PCDHB3 FAIM2 PCLO BEAN1 GRIA4 SCN5A VSTM2A GLDN MGAT5B PTGER2 HTR3A TNNT1 ECE2 MAPK8 KCNA3 CIB2 FOXRED2 SLC25A3 AFAP1 GRPR TCERG1L GRIP1 KCND3 NECTIN4 CDS2 SYNPR TTC39A PODXL2 ARMCX2 MAGEE1 OXR1 RPS6KA6 RAB3B VWC2 GNL1 SST PANX1 DLAT ADAR ITGA3 GAD1 SLC9A6 PDXK IGLON5 ELAVL2 SLC39A6 RHOV IGSF10 GNAS MAPK9 KCTD6 COL19A1 GPR176 SLC27A2 COL25A1 NECAB1 SLC1A6 RHBDL1 SAMD14 NAP1L5 SLC41A3 ACOT7 KCTD8 EPB41L1 RESP18 ANKRD6 MAP3K9 PURB MAGED2 MYPOP ZBTB16 ZNF385B DCAF7 CACNG5 EMC9 SLC35D3 OSBPL8 TCF4 SLC5A6 PAFAH1B3 MID2 LRP12 CUL7 DNM3 PITPNM1 HMGB3 CNR1 VSTM5 LIMK1 CRABP1 TRIM67 SHISA9 PRRT4 SLC9A7 KRT73 HMGA1
Column: ncomms10717-s5.xlsx-Interneurons_Zeisel-Interneuron_marker_genes_Zeisel_et_al_2015
Caption: Supplementary Data 4Tables for all neural cell type marker gene sets tested for enrichment of sex-differential expression

Genes (387): POLR3E GNA12 SEPTIN7 VANGL2 SLC25A10 RNF135 ARLN SECISBP2L DBNDD2 SGK2 CHDH PLPP2 MOBP PALS1 ABCA2 DIABLO FBXO7 WNT3 SLCO3A1 CCP110 TM7SF3 SERPIND1 PRIMA1 GAL3ST1 RAB37 TMEM125 RTKN2 FTH1 USP6NL PACS2 ANKRD28 ANO4 PDE4B ERMN IL1RAP OMG RCBTB1 NMRAL1 KMT5C ANO10 SLC22A23 ERF GOLGA7 NFE2L3 GPR155 ATP1B3 GSS GAMT C21orf91 MBP TMEM268 FRMD8 CREB3L2 GLOD4 HINT3 PTGDS TMEM141 PTPDC1 RFXANK PROB1 ADSS1 SIRT2 MYRF GNG7 MPST AP3M1 PCDH9 TMCC3 PKD2L1 COMMD9 APOD MAL ATP10B SLC35A2 NIPA1 MICALL1 DPY19L1 TRIM13 RNF122 TRIM59 GPR37 PIGZ ENDOD1 ZDHHC20 CDK18 PIGA PLCL1 CILK1 MAP6D1 EN2 ZDHHC9 CA2 CENPQ LDAF1 YWHAQ DUSP15 PCYT2 SBDS FRAT1 PLEKHH1 RNF43 NT5E KIAA0930 PLP1 HAUS5 GNG8 TF TCEANC BET1 TLL2 EEIG1 SS18L2 PTPRD ANKRD13A KIF13A TRADD DEPDC1B PHLPP1 TMEFF2 CRYAB DNAJB2 WFIKKN2 EPN2 PLEKHA1 GYG1 DDIT4 WRAP53 SPTLC1 PHLDA3 KAT2B LMTK1 SNX15 PRIM2 ELOVL1 CDC37L1 ZNF740 FEZ1 LIMCH1 TSPAN2 CDC42EP2 CERCAM CCNJL CDR2L CHADL KNDC1 DIXDC1 RDX NINJ2 ERMP1 MPC1 SEMA3D MTM1 KLHL2 TMEM278 UGT8 CLASRP ABTB2 CCDC28B THBS3 SRPK3 CFL2 JPT2 SASS6 CEP97 DNAAF9 PLEKHF1 NFASC SH3GL3 YIF1A TLCD3A ERBB3 BCAP31 YPEL2 MAG AGPAT4 LCORL CERS2 ZNF276 LMF1 VMP1 B3GNT9 TALDO1 EPB41L3 KLK6 CLDN11 MAPK3 TMPRSS5 QDPR TAF13 POP4 PMVK HSD17B12 SERINC5 FADS6 FOXN2 RAP1A ALDH9A1 HCN2 GPD1 SPECC1 COMMD6 TXNDC16 HIP1R DHCR24 GRHPR RTKN LSS TNNI1 WLS ENOPH1 STMN4 SC5D HSD17B7 FGD3 CLGN MARCHF8 MAP7 KIF19 ENPP4 SEC14L5 ASPA SLC44A1 ABL1 FBXO32 DDRGK1 TESK2 MOG DESI1 LSM5 APLP1 MON2 HACL2 SEPTIN8 HS3ST1 HAUS3 S1PR5 TPD52 PLLP DEGS1 PHC1 NEK3 FNBP1 RALGDS PTCH1 ZFP14 P4HB TXNDC17 B3GALT5 LZTS2 NUDT1 IL23A DCPS ATPSCKMT KCTD13 PABIR2 CPOX RFTN1 RAB33A FHDC1 TMEM117 SLC48A1 SCCPDH STRN RNF13 CATSPER2 MTMR10 NKX6-2 GALNT6 CNP PFKFB3 IL12RB1 DNAJC24 NIPSNAP3A CNTN2 PPP1R16B PARD3 TFEB SACK1D DIP2A CCNYL1 SLC45A3 KIAA1958 EBP TRIM36 GRB14 HSD17B10 TMCC2 FDPS TNFAIP6 AP5Z1 PEX2 FMNL2 HIPK2 SPART NPSR1 RHOU ERG28 ARFGAP3 CYP2J2 ARRDC3 TJAP1 SCD TUBB4A CYP3A5 SMCO3 ACAT2 GHDC AAMDC SLC25A1 ARL2 CYB5R2 ZDHHC12 CPD LGI3 CEP72 ARSG SEC11C SRD5A1 MVK GSN ADH5 FAH OLIG1 GJC2 ARHGEF10 C1orf116 SCARB2 ATP11A ADO ST18 GPR62 FAM222A ATAT1 TMEM151A FIGN EEF1D ZSCAN29 ITGAD EML1 SLPI PDLIM2 OPALIN PAPSS1 GJB1 TPRN RNF7 SLAIN1 PIK3C2B KCNA1 BPGM PCBP4 NKAIN1 KIF13B RAB33B CACNA2D4 PXMP4 SLC25A38 TMEM81 RNLS GJC3 HMGCS1 CTPS1 ANGPT4 C10orf90 RBPJL CHST3 ANLN NACAD BFSP2 RNF141 KRCC1 NIPAL4 ADI1 BTC JOSD2 EFNB3 WIPI1 SMAD7 BTBD16 WNK1 EFCAB14 ENPP6 ELOVL6 TULP4 SLC5A11 NRBP2 RHPN2
Column: ncomms10717-s5.xlsx-Oligodendrocytes_Zeisel-Description
Caption: Supplementary Data 4Tables for all neural cell type marker gene sets tested for enrichment of sex-differential expression

Genes (391): SLC44A1 HAUS3 NRBP2 AP3M1 STRN HMGCS1 ZDHHC9 CCDC28B PCBP4 TJAP1 B3GNT9 AP5Z1 PTPDC1 ADSS1 TMEM151A TMEM278 B3GALT5 CHDH HSD17B7 NIPSNAP3A GSS SGK2 GALNT6 GNG8 KAT2B KIF13B SPECC1 P4HB HACL2 PABIR2 TNNI1 SS18L2 DIXDC1 EEIG1 RNF13 PDLIM2 GPR37 TALDO1 ASAH2B PHLDA3 SACK1D QDPR CENPQ RDX LMF1 CRYAB RAP1A MICALL1 ATPSCKMT IL1RAP ENPP4 ARFGAP3 MON2 CNTN2 DPY19L1 PTCH1 CYP2J2 FBXO7 GAMT EBP RNF7 SPTLC1 FBXO32 PIGZ GRHPR SIRT2 HSD17B10 ARRDC3 GYG1 KIAA1958 DEGS1 SEMA3D TRIM59 MAP7 ARL2 ZDHHC20 PLEKHH1 MSANTD3-TMEFF1 CNP SERPIND1 IL23A NKAIN1 PKD2L1 GPR155 BPGM ARLN KMT5C WFIKKN2 FAH SCD KCTD13 LIMCH1 APLP1 RNF135 PAPSS1 NACAD CYP3A5 ZSCAN29 NIPA1 BTBD16 ITGAD PRIM2 ADH5 ERF ANO10 RTKN2 GNA12 PCYT2 RFTN1 SMAD7 ZNF488 GPR62 FMNL2 TRADD DHCR24 PLEKHF1 LGI3 TMEM81 RALGDS RCBTB1 PIK3C2B TMCC2 TULP4 NFASC POLR3E VMP1 CTPS1 PPP1R16B PXMP4 POP4 USP6NL SEC14L5 ST18 SLAIN1 ENPP6 CHN2 SERINC5 CLDN11 ALDH9A1 PLCL1 TMEM268 BCAP31 SLC25A38 NEK3 LCORL YPEL2 CPOX OTUD7B H2BC14 CYB5R2 FNBP1 HINT3 MPST ENDOD1 PEX2 ZNF276 MOBP S1PR5 KIAA0930 OLIG1 DNAAF9 DESI1 ABCA2 CEP97 ENOPH1 HS3ST1 TF MAPK3 SLC48A1 TMEM141 FADS6 WLS SEC11C ZNF740 PLPP2 SLPI SCARB2 ASPA WIPI1 GJC2 BTC ERG28 ANO4 EML1 NKX6-2 CDK18 LZTS2 TAF13 CCNYL1 SPART CDC37L1 CILK1 PDE4B KIF19 FRAT1 RNLS GPD1 MAG ZFP14 C21orf91 SCCPDH ADO CATSPER2 APOD GHDC TCEANC LSS FHDC1 ELOVL1 PARD3 SC5D PROB1 ATP11A CERS2 DNAJC24 ELOVL6 MOG KLHL2 EPB41L3 SPMAP1 WNK1 TFEB EEF1D NINJ2 TRIM13 ERBB3 ATP1B3 PHC1 SRPK3 ZDHHC12 MAL PRIMA1 ANGPT4 SLC22A23 OMG DDIT4 PTGDS MYRF GLOD4 GAL3ST1 FRMD8 TPD52 DCPS STMN4 SASS6 FAM222A RTKN PIGA DNAJB2 PFKFB3 SLCO3A1 AAMDC TMPRSS5 PLP1 CHST3 NT5E NUDT1 JOSD2 KIF13A CREB3L2 ANLN CHADL CEP72 PMVK CCP110 RAB33B WRAP53 PCDH9 MPC1 C10orf90 TM7SF3 HIP1R TPRN BFSP2 PLLP WNT3 RAB37 TLL2 HAUS5 CLASRP RNF141 FDPS NFE2L3 TMCC3 LDAF1 EN2 HSD17B12 SNX15 KLK6 RNF122 RAB33A SRD5A1 ANKRD28 NPSR1 FTH1 CERCAM PHLPP1 COMMD9 LSM5 SMCO3 HCN2 ACAT2 FGD3 GJB1 LMTK1 DUSP15 HIPK2 MTMR10 EFCAB14 C1orf116 MBP NIPAL4 GJC3 IL12RB1 TSPAN2 FEZ1 NMRAL1 SLC45A3 DIABLO FOXN2 ARHGAP23 CCNJL TESK2 ERMP1 DEPDC1B SLC25A10 ABL1 MTM1 SECISBP2L ARSG SBDS UGT8 VANGL2 GSN ABTB2 YWHAQ TUBB4A EFNB3 RHOU KCNA1 TXNDC17 AGPAT4 ARHGEF10 ATP10B ATAT1 PLEKHA1 PACS2 TMEM125 CPD TLCD3A RNF43 TMEFF2 DDRGK1 OPALIN ERMN SLC5A11 ANKRD13A BET1 EPN2 MAP6D1 CA2 GOLGA7 FIGN CDC42EP2 GRB14 PALS1 DBNDD2 THBS3 CFL2 SLC35A2 MVK YIF1A TNFAIP6 ADI1 RFXANK SH3GL3 TXNDC16 KRCC1 SLC25A1 CDR2L TRIM36 GNG7 CLGN RHPN2 RBPJL COMMD6 PTPRD TMEM117 DIP2A KNDC1 CACNA2D4
Column: ncomms10717-s5.xlsx-Oligodendrocytes_Zeisel-Oligodendrocyte_marker_genes_Zeisel_et_al_2015
Caption: Supplementary Data 4Tables for all neural cell type marker gene sets tested for enrichment of sex-differential expression

Genes (215): CHST11 NCKAP5 ACADVL AIFM2 ALDOC OAT AMER2 FBXO2 PCED1B GLDC AGL COL16A1 ACSS1 CA8 SLC25A20 KIAA1755 POLR3H GPAM EYA1 AASS NTSR2 RANBP3L CTNNBIP1 SLC30A10 TFCP2L1 SLC46A1 NCAN SRC DTNA CMYA5 CHST2 FGFBP3 ATL2 AMPD3 PPP1R3D LSAMP RB1 GABRG1 CRY2 HDAC8 NAT8 ATOH8 LRP10 TRPS1 SLC25A33 MAPKAPK3 SLC18B1 FAM184B SLC7A11 MUC1 EXOC3L4 SLC13A3 MMGT1 PELI2 RGMA FRMPD1 DHRS7 ACSL3 RBM20 ALDH7A1 LGR4 H2BC5 ALPK1 LRP4 BMPR1B AK3 HSDL2 AGPAT3 ELOVL2 DHRS4 CNTFR FZD9 FZD8 CKB TLCD5 PAQR8 UTP14C GYS1 ZMPSTE24 ADK SPRY2 USP43 TTYH1 FABP7 CA5B SPIRE1 AKT2 CYP7B1 ZNF687 UBIAD1 PAQR7 GASK1A MFAP3L SLC1A4 ACOT11 ADD3 ROM1 PPP1R14B IGDCC4 PGM1 SLITRK2 LPCAT3 GFAP STARD6 L2HGDH LRRC2 CLYBL LXN PAG1 HEPH SLC6A11 ACSS2 PROCA1 ZDHHC18 RNF180 IL33 PDGFRL ACSL6 SNTA1 SCARA3 GUCY2D KIFC1 SESN3 LRIG1 RELT ELMO2 IVD THBS4 SLC26A6 PPP1R3G SPRY4 ASPG GK PRDX6 CLDN10 SDSL VPS26C AHCYL1 CHRDL1 FAM184A AMT ADCY2 NADK2 CYP4V2 MARCHF2 FZD10 RASA2 LRRC8A SLC36A2 TMIE FHIT FAM107A DTX1 DZIP1L RLBP1 SLC27A1 ISOC2 AGPAT5 RAB34 WASF3 FBRSL1 GPC6 CMBL LGI4 ACSBG1 XPR1 HADHB USP51 SKIDA1 UGP2 BMP7 HEY1 FMN2 CECR2 PRXL2A ARHGEF10L CYP2J2 ZNF219 NAA80 RCN2 CARMIL1 TMEM218 FAM181A LUZP2 HIF3A GM2A HTRA1 TM7SF2 TMEM129 TPRKB ABCB9 EPHX2 DBX2 MPV17L2 CTH CSPG5 PRKD1 POC1B-GALNT4 CBR3 SYCP2 FAM161B RGS20 KCNG4 FREM2 BMPR1A HSD11B1 CAPN2 ZNRF3 SLC12A9 GLI2 BAALC FARP1 GLUD2 NPHS1 EPB41L5
Column: ncomms10717-s5.xlsx-Astrocytes_Zeisel-Description
Caption: Supplementary Data 4Tables for all neural cell type marker gene sets tested for enrichment of sex-differential expression

Genes (213): SLC27A1 ACSS2 ZMPSTE24 HSDL2 TMIE CA8 GK FRMPD1 TRPS1 H2BC5 ARHGEF10L ELMO2 ACSL6 KCNG4 ACADVL DHRS7 FZD9 SLC18B1 L2HGDH DBX2 ACSL3 PRDX6 TLCD5 HTRA1 FBRSL1 CAPN2 PAQR8 LRP4 ADK GLI2 CTH ADD3 UBIAD1 KIFC1 RAB34 CNTFR BMP7 IGDCC4 CSPG5 PAQR7 SPIRE1 HSD11B1 RNF180 VPS26C RB1 CYP4V2 PCED1B SRC DTNA PDGFRL CTNNBIP1 AGPAT5 PAG1 GUCY2D SKIDA1 CA5B NTSR2 LGI4 DTX1 MFAP3L ROM1 DHRS4 AK3 SESN3 ASPG SLC25A33 GLUD2 HADHB LXN GPC6 CECR2 CYP2J2 RELT MPV17L2 SLC6A11 AASS OAT CLYBL LRP10 AKT2 PPP1R3D ALDOC SLC36A2 FABP7 FAM184B CARMIL1 USP51 FZD10 FMN2 STARD6 ACSS1 GPAM GLDC PRKD1 CYP7B1 EPB41L5 SLC25A20 TFCP2L1 LRRC2 CLDN10 MMGT1 ELOVL2 SLC1A4 AMER2 SDSL FARP1 NADK2 RLBP1 BMPR1B GFAP UTP14C FAM161B CKB CRY2 HEPH SLC7A11 SPRY2 COL16A1 SYCP2 POC1B-GALNT4 BMPR1A PGM1 RGS20 ACSBG1 THBS4 SLC13A3 TMEM218 PPP1R3G GABRG1 SCARA3 XPR1 IVD CHST2 FBXO2 RCN2 IL33 MAPKAPK3 CHST11 CMYA5 TPRKB EPHX2 DZIP1L FZD8 AGPAT3 TM7SF2 SLC46A1 AHCYL1 AMT ZNF219 MUC1 LPCAT3 ACOT11 FHIT PELI2 GM2A HEY1 FAM184A CBR3 LRRC8A ADCY2 WASF3 GYS1 BAALC ZDHHC18 FGFBP3 PPP1R14B PROCA1 NAT8 SLITRK2 ATL2 PRXL2A SLC30A10 EXOC3L4 FAM107A HDAC8 NCKAP5 USP43 ATOH8 POLR3H ZNF687 FREM2 KIAA1755 TTYH1 AGL ZNRF3 LUZP2 UGP2 HIF3A AMPD3 GASK1A EYA1 RANBP3L CMBL SPRY4 LGR4 ALPK1 RGMA RASA2 AIFM2 SLC12A9 SLC26A6 ABCB9 ISOC2 NCAN ALDH7A1 NPHS1 FAM181A RBM20 LRIG1 LSAMP SNTA1 CHRDL1 TMEM129
Column: ncomms10717-s5.xlsx-Astrocytes_Zeisel-Astrocyte_marker_genes_Zeisel_et_al_2015
Caption: Supplementary Data 4Tables for all neural cell type marker gene sets tested for enrichment of sex-differential expression

Genes (354): NINJ1 MKI67 PLAU TRIM21 SLA RNF19B STK3 MLXIPL IL18BP C1QC PLAGL2 NCKAP1L HMOX1 LCP2 CCL8 TREM2 SPI1 CXCL10 AHR F13A1 UAP1L1 LST1 TIPE2 NHLRC3 TUFT1 HVCN1 ZNF710 MILR1 REL RGS2 CD37 CTSZ ABCA9 LAT2 FCER1G CD53 CRYL1 P2RY12 PARVG ZNF274 GNPDA1 RBPJ VCAN P2RY13 FBXW4 NCOA3 ETHE1 MBNL1 PYROXD2 SGPL1 CASP1 POLA1 PYHIN1 CCDC50 IRF8 NFXL1 PLEK CCL7 GDPD3 PIK3CD CLCN5 TFEC STAB1 CGAS HK2 CXCL1 PKN1 NLRP3 TNFSF9 CSF1R TLR7 LAIR1 NNT P2RX7 CRADD MS4A6E NAGPA SLC38A6 SH2B2 CEBPA ADCY7 MFSD1 LCP1 DRAM1 CD200R1L CD300A NDST2 ABHD15 PXN DENND1C PNRC1 SHCBP1 CXCL16 INPP5D NFATC2 SLC9A9 EHD4 DAB2 PTPN18 SLFN12 MTR DSN1 TWF1 PIK3CG PTPN6 IRAG2 HPGDS IRF5 TYMS SUSD1 SLC2A5 GNS AIM2 DOCK8 WSB1 CLEC6A ZSWIM6 SLAMF9 DNASE2 SNX2 ZC3H12C TGFBR1 AP1B1 P2RY6 SH2B3 PAOX ITGAM GPR160 PTAFR PRMT2IP DHDH PLCG2 DENND1B CASP5 AIF1 PGAP6 SUSD3 CSK EGR2 FCGR2A ARHGAP45 WDFY4 LYVE1 TYROBP C1QB TMEM273 SCPEP1 RAC2 RAB43 CD14 TNFRSF1B HEXB CAPN3 FERMT3 MIDEAS ADRB2 CD163 HPS3 LRP6 LY96 ALOX5AP HCLS1 IL1A IER5 WWP1 ADAM33 CD84 EHD1 NCF2 RGS1 NUAK2 BID CCDC9 CCL2 IGSF6 PLA2G15 BCL2A1 DCLRE1C FGD2 CTSD STAG3 ABCB1 RHOH GPR183 ITSN1 CYSLTR1 CENPF GMFG FMO5 CFH ABCC3 RNASEL SLC37A2 ARHGAP30 C1QA MCFD2 BLNK TLN2 RRP1B TMEM106A SLC7A7 TMCO4 RP2 FOLR2 CFP LGMN IL16 PYCARD RAB39A GDF15 CD48 SKAP2 FAU SERPINB8 CREG1 ARRB2 CYTH4 CCL24 RAB32 GPR34 OSBPL11 RILPL2 MSR1 CAMK1 ETFBKMT CTSB PPCDC TMEM86A GPR65 SLC15A3 LPXN TGFBI CD86 LILRB4 RPL35A ARSB HEXA TLR2 PF4V1 AGO4 RAB3IL1 TNF EML3 CD36 NRROS KDM2B CCDC88B NFAM1 SLC16A6 C3AR1 RCAN1 IL1B LYZ CASS4 DAZAP2 HAVCR2 ARHGAP4 CSF3R BLVRB TMEM119 C5AR1 ACP5 IL4R NCF1 FNIP2 PDE3B MPP1 MPEG1 CCR1 PLD4 CCR2 MAML1 MAPKAPK2 SSH2 JMJD1C BLVRA CLEC4A LRCH4 TUBB6 HPGD NFKBID EPSTI1 CD83 MAN1C1 CTSS ZNF527 NPL ARHGAP17 DOCK2 SP110 MYO1F SH3BP1 CTSC LY86 IL10RA GPX3 LYL1 SNX5 LAPTM5 NCF4 HCK SASH3 ADA PACSIN2 BIN2 CD68 CLEC5A SPIDR ANGPTL7 SYK SCEL MS4A7 CX3CR1 DSE FNDC3A TBXAS1 RAB8B TNFRSF11A RENBP HK3 BTK IRAK4 FRRS1 P2RX4 EVI2B COTL1 TAGAP DTX2 MKNK1 CYBB IKZF1 SELPLG EBI3 APH1B SGSH RAD51AP1 VAV1 KHK APOBEC1 TASL BMP2 APAF1 GRN GINS2 MASP2 ITGB2 MAF GALNT12 C19orf38 MOCOS PIK3R5 TSLP CH25H ALOX5
Column: ncomms10717-s5.xlsx-Microglia_Zeisel-Description
Caption: Supplementary Data 4Tables for all neural cell type marker gene sets tested for enrichment of sex-differential expression

Paper: PMC4762891 (part 4 of 8)
